Paper: PMC5760172
Gene lists read by software from the paper's tables and supplementary files (Rummagene). Names were converted to human gene symbols, whatever the organism studied; row order is not kept.

Column: v1.xml-Table_2-Gene
Genes (10): LRRK2 TMEM176A AMACR PAPSS1 RPS6KC1 RSPH3 MBD6 OR52B6 TRPC6 FOXM1
